Source: Rummagene, which extracts columns of genes from supplementary tables. Genes are given as human symbols even where the study used another organism, and not in the table's order.

Genes (2089): A1BG A1CF A2M AADAC AADAT AASS ABAT ABCA1 ABCA5 ABCA6 ABCA8 ABCA9 ABCB1 ABCB11 ABCB4 ABCC2 ABCC3 ABCC4 ABCC9 ABCD3 ABCG2 ABCG8 ABHD17C ABI3BP ABR ABRAXAS1 ACAA1 ACAA2 ACACB ACAD11 ACADL ACADSB ACAN ACAT1 ACAT2 ACE2 ACKR3 ACLY ACMSD ACO1 ACOT1 ACOT12 ACOT4 ACOX2 ACOX3 ACSL1 ACSL4 ACSL5 ACSM2A ACSM2B ACSM3 ACSM5 ACTC1 ACVR1B ADAM19 ADAM22 ADAM9 ADAMTS12 ADAMTS16 ADAMTS18 ADAMTS20 ADAMTS9 ADCY2 ADD3 ADGRD1 ADGRF4 ADGRF5 ADGRG6 ADGRG7 ADGRL4 ADGRV1 ADH1A ADH1B ADH1C ADH4 ADH6 ADHFE1 ADRA1A AFF2 AFM AFMID AFP AGMAT AGMO AGR3 AGT AGXT AGXT2 AHCYL2 AHNAK AHR AHSG AIG1 AJAP1 AJUBA AKAP13 AKAP19 AKAP5 AKR1B1 AKR1C1 AKR1C2 AKR1C4 AKR1C8 AKR1D1 AKTIP ALB ALDH18A1 ALDH1A1 ALDH1B1 ALDH2 ALDH4A1 ALDH5A1 ALDH6A1 ALDH8A1 ALDOB ALDOC ALPI ALPK2 ALPL AMBP AMDHD1 AMOT AMOTL1 ANG ANGPT2 ANGPTL3 ANK3 ANKDD1B ANKRD1 ANKRD36 ANKRD36B ANKRD36C ANKRD6 ANKS1A ANKS4B ANLN ANO1 ANPEP ANTXR1 ANTXR2 ANXA1 ANXA13 ANXA2 ANXA3 ANXA4 ANXA6 ANXA9 AOX1 AP1M2 AP1S2 APAF1 APC APCS APELA APMAP APOA1 APOA2 APOA4 APOB APOBEC3D APOC1 APOC2 APOC3 APOF APOH AQP3 AQP9 AR AREG ARG1 ARHGAP10 ARHGAP11A ARHGAP11B ARHGAP17 ARHGAP18 ARHGAP28 ARHGDIB ARL15 ARL4D ARRB1 ARRDC3 ARRDC4 ART4 AS3MT ASAH2B ASB5 ASF1A ASGR1 ASPA ASPH ASPM ASPN ASS1 ATAD5 ATF5 ATP12A ATP1A1 ATP1B3 ATP2B1 ATP2B4 ATP6V0A1 ATP6V1B2 ATP7B ATP8A1 ATP8B1 ATP9A AVPR1A AZGP1 B3GALT1 B3GNT2 B3GNT5 B4GALNT2 B4GALT1 B4GALT6 BAAT BAMBI BCAT1 BCHE BCL10 BCO2 BCOR BEX1 BGN BHLHE40 BHMT BHMT2 BICC1 BIRC3 BKGD BLM BLNK BMP2 BMP2K BMPR1A BMPR2 BNC2 BNIP3L BNIP5 BPNT2 BRCA2 BRIP1 BRWD3 BST2 BTG2 BUB1 C11orf24 C11orf71 C12orf75 C18orf54 C1QC C1R C1S C1orf116 C2 C3 C4A C4B C4BPA C4BPB C5 C5AR1 C5orf34 C6 C7 C8A C8B C8G C8orf88 C9 CA3 CA5A CACHD1 CADM1 CADPS2 CALB1 CALCR CALCRL CALD1 CAMK2D CAMK2N1 CAP2 CAPN2 CAPN6 CARMIL1 CASK CASP3 CASP4 CASP5 CASTOR2 CAT CAVIN2 CBFB CCDC125 CCDC141 CCDC152 CCDC167 CCDC169 CCDC186 CCDC50 CCDC6 CCDC68 CCKBR CCL16 CCL2 CCL20 CCN2 CCNA2 CCNB1 CCNB2 CCND2 CCNE2 CCNG1 CCP110 CD109 CD14 CD163 CD177 CD200 CD24 CD2AP CD38 CD3D CD4 CD44 CD47 CD53 CD5L CD68 CD74 CD93 CD99 CDC25A CDC42EP3 CDC6 CDCA7 CDCA7L CDCP1 CDH1 CDH13 CDH17 CDH2 CDH3 CDH5 CDH6 CDK1 CDK7 CDO1 CDS1 CDX2 CEACAM1 CEACAM20 CEACAM5 CEACAM6 CEBPZ CEBPZOS CECR2 CELF2 CENPE CENPF CENPK CENPN CENPU CEP55 CER1 CES1 CFB CFH CFHR1 CFHR2 CFHR3 CFHR4 CFHR5 CFI CFTR CGA CGNL1 CHAF1B CHD7 CHEK1 CHKA CHL1 CHML CHPT1 CHRNA5 CHST9 CIDEC CIP2A CKAP2L CKB CKMT1A CKS2 CLDN1 CLDN3 CLDN7 CLEC1B CLEC4G CLEC4M CLIC1 CLIC5 CLIC6 CLMP CLRN3 CLSPN CLSTN1 CLTRN CLU CLVS2 CMPK1 CMTM4 CMTM8 CNDP1 CNKSR2 CNMD CNN1 CNN2 CNTLN CNTN1 CNTRL COCH COG6 COL14A1 COL4A1 COL5A2 COL8A1 COLEC10 COLEC12 CORO1C CORO2A CP CPB2 CPE CPED1 CPN1 CPN2 CPPED1 CPS1 CPT1A CR1 CR1L CRABP1 CRAT CREB3L3 CRHBP CRIPTO CRP CRTC3 CST1 CST2 CST4 CTBS CTH CTSB CTSC CTSE CTSS CTSV CUBN CWC27 CXADR CXCL12 CXCL16 CXCL2 CXCL5 CXCR4 CXXC4 CYB5A CYBB CYP1A1 CYP1A2 CYP1B1 CYP24A1 CYP26A1 CYP2A13 CYP2A6 CYP2A7 CYP2B6 CYP2C18 CYP2C19 CYP2C8 CYP2C9 CYP2D6 CYP2D7 CYP2E1 CYP2J2 CYP2S1 CYP39A1 CYP3A4 CYP3A43 CYP3A5 CYP3A7 CYP4A11 CYP4A22 CYP4F11 CYP4F2 CYP4F3 CYP4X1 CYP7B1 CYP8B1 DAAM1 DAB1 DCAF5 DCBLD2 DCDC2 DCLK1 DCN DCPS DCXR DDC DDIAS DDO DENND2C DEPDC1 DEPDC7 DEPTOR DGAT1 DGAT2 DGKK DHODH DHRS11 DIAPH2 DIAPH3 DIO1 DIO3 DLGAP5 DMGDH DNAJC12 DNAJC15 DNASE1 DNASE1L3 DNM3 DNMT3B DOCK10 DOCK11 DOCK5 DOP1B DPEP1 DPH6 DPP4 DPPA2 DPPA3 DPPA4 DPY19L3 DPYD DPYS DPYSL3 DSC2 DSCAM DSCC1 DSG2 DST DTL DTNA DTWD2 DTX3L DUOX2 DUOXA2 DUSP10 DUSP4 DUSP5 DUSP6 DYNC2H1 DZIP1 E2F3 E2F7 ECI2 ECM2 ECT2 EDA EDIL3 EDNRA EDNRB EFEMP1 EFNA5 EGF EGFR EGR1 EHHADH EIF5A2 ELAPOR2 ELF1 ELK3 ELL2 ELMO1 ELOVL2 ELOVL4 EMB EMP1 EMP3 ENAH ENC1 ENG ENPEP ENPP1 ENPP2 ENPP3 ENPP5 ENTPD4 ENTPD5 EOMES EPAS1 EPB41L2 EPB41L4A EPCAM EPHA2 EPHA4 EPHX1 EPHX2 EPHX4 EPO EPSTI1 ERAP1 ERLIN1 ERMP1 ERO1A ERP27 ERRFI1 ERV3-1 ERVH48-1 ESRP1 ESYT1 ETFDH ETNPPL ETS1 ETS2 EXO1 EXPH5 EXT1 EYA1 EYA2 EZR F10 F11 F13B F2 F2RL1 F3 F5 F8 F9 FABP1 FABP2 FAM111B FAM114A1 FAM135A FAM13A FAM13C FAM151A FAM162A FAM169A FAM171B FAM184A FAM20C FAM3C FAM89A FANCB FANCD2 FANCI FANCL FAR1 FAR2 FAT4 FAXDC2 FBLN5 FBN1 FBN2 FBP1 FBXO17 FBXO5 FCER1G FCGR2B FCGR2C FCGR3A FCN2 FERMT1 FERMT2 FETUB FGA FGB FGD6 FGF17 FGF2 FGFR2 FGG FGL1 FGL2 FHIP1A FKBP11 FKBP5 FLNB FLRT2 FLRT3 FLT1 FLVCR1 FLVCR2 FMO1 FMO3 FMO4 FMO5 FMOD FN1 FNBP1L FOXA2 FOXP1 FOXQ1 FREM2 FRK FRRS1 FRZB FSBP FST FSTL1 FUCA1 FUT2 FUT8 FXYD3 FYB1 FZD3 FZD4 FZD5 FZD7 FZD8 G6PC1 GAB1 GABRA2 GABRB3 GABRQ GADD45B GALM GALNT12 GALNT3 GALNT7 GARIN1B GATA4 GATA6 GATM GBA3 GBP1 GBP2 GBP3 GBP4 GBP7 GC GCKR GCNT1 GCNT3 GCNT4 GDA GDF15 GDF3 GEMIN5 GFRA1 GGCT GGT1 GGTLC3 GIMAP4 GIMAP8 GIPC2 GJA1 GJB1 GK GLA GLB1L3 GLDC GLS GLS2 GLT1D1 GLUD1 GLUD2 GLYAT GLYATL1 GMPR GNA11 GNAL GNB4 GNE GNMT GNPAT GNS GOLIM4 GOLM1 GOT1 GPAM GPAT3 GPC3 GPC4 GPC6 GPCPD1 GPD1 GPD2 GPHN GPLD1 GPM6B GPR101 GPR183 GPR37 GPR52 GPR65 GPRC5A GPSM2 GPX2 GPX8 GRAMD1B GRB14 GREB1 GREB1L GREM2 GRHL1 GRHL2 GRIA1 GRID2 GRK3 GRPR GSC GSTA1 GSTA2 GSTA3 GSTA5 GSTM3 GUCY2C GULP1 GXYLT2 GYS2 H1-4 H1-5 H2AC12 H2AC17 H2AC19 H2AC21 H2AC4 H2AC8 H2BC11 H2BC14 H2BC17 H3C1 H3C11 H3C12 H3C13 H3C2 H3C7 H4C13 H4C4 H4C8 HABP2 HACD2 HADH HAL HAMP HAO1 HAO2 HAS2 HAUS6 HAVCR1 HDGFL3 HEBP1 HEG1 HELLS HEPH HERC5 HEXB HEY2 HGD HGF HGSNAT HHLA2 HILPDA HIP1 HIPK2 HJURP HJV HK2 HKDC1 HLA-A HLA-DRA HLA-DRB1 HLF HMCN1 HMGA2 HMGB2 HMGCR HMGCS1 HMGCS2 HMGN5 HMMR HNF4G HOMER2 HOOK1 HOOK3 HP HPD HPGD HPR HPRT1 HPX HRG HS3ST3B1 HS6ST2 HSD11B1 HSD17B11 HSD17B13 HSD17B2 HSD17B6 HSD3B1 HSDL2 HSF5 HSPA4L HSPB8 HTR1D HTRA1 HYKK ICAM1 ID1 ID2 ID4 IDH2 IDO1 IER3 IFIH1 IFIT1 IFITM1 IFITM2 IFITM3 IGF1 IGF1R IGF2BP1 IGF2BP2 IGF2BP3 IGFBP1 IGFBP4 IGFBP5 IGFBP7 IGFBPL1 IGIP IGSF1 IGSF3 IL13RA1 IL13RA2 IL17RA IL17RD IL18 IL1RAP IL2RG IL33 IL33R IL6R IL6ST INA INAFM2 INHBC INHBE INPP4A INPP5F INSIG1 IPMK IQGAP1 IQGAP2 IRAG2 IRF6 IRS1 IRS4 ISX ITGA1 ITGA2 ITGA3 ITGA4 ITGA5 ITGA6 ITGA9 ITGAV ITGB5 ITGB6 ITGB8 ITIH1 ITIH2 ITIH3 ITIH4 ITM2A ITPR2 ITPR3 ITPRID1 JADE1 JAM3 JCHAIN KANK4 KCNH8 KCNJ13 KCNJ16 KCNN2 KCNT2 KCTD12 KDELR3 KDM3A KDM5B KDM6A KDR KIF11 KIF14 KIF15 KIF18A KIF20A KIF20B KIF23 KIF2A KIF2C KIF4A KIF5A KIFBP KIT KLB KLF5 KLF7 KLF8 KLF9 KLHDC1 KLHL4 KLKB1 KMO KNG1 KNL1 KNTC1 KRT18 KRT19 KRT20 KRT8 KYNU L1TD1 LAMA1 LAMA2 LAMA3 LAMB1 LAMB3 LAMC1 LAMC2 LAMP2 LAMP3 LAPTM4B LAPTM5 LBP LBR LCOR LCP1 LCT LDHB LDLR LEAP2 LECT2 LEFTY1 LEFTY2 LEPR LGALS3 LGALS8 LGALSL LGI4 LGR4 LGR5 LGSN LHX1 LIFR LIMA1 LIN28A LIPC LIPG LIPH LIX1L LMCD1 LMNB1 LMNTD1 LNX2 LOC102724197 LONRF1 LONRF3 LOX LPA LPAR3 LPAR4 LPCAT3 LPGAT1 LPP LRATD2 LRCH2 LRFN5 LRG1 LRIG1 LRIG3 LRP1 LRP12 LRP2 LRRC1 LRRC19 LRRC2 LRRC66 LRRC7 LRRC8B LRRCC1 LRRN1 LRRN4 LRRTM4 LUM LUZP2 LY75-CD302 LYPD6B LYVE1 LYZ MACC1 MACF1 MACROH2A1 MACROH2A2 MAD2L1 MAF MAGED2 MAGED4 MAGI3 MALL MALRD1 MAMDC2 MAN1A1 MAN1A2 MANBA MANEA MAOA MAOB MAP1B MAP2K6 MAP7D2 MAPK6 MARCKS MARCO MASP2 MASTL MAT1A MATN3 MB21D2 MBD2 MBL2 MBNL1 MBNL2 MBNL3 MCCC1 MCF2L2 MCM10 MCM6 MCM8 MCUB MDN1 MED12L MELK MELTF MEP1A MERTK MET MFAP5 MFGE8 MFSD2A MGAM2 MGAT4A MGST2 MIA2 MICAL2 MIS18BP1 MIXL1 MKI67 MLIP MLKL MLLT11 MLLT3 MLXIPL MMD MME MMP1 MMP14 MMP16 MNS1 MOB3B MOCOS MORC4 MORN2 MOSPD1 MPC1 MPEG1 MPP1 MPZL1 MPZL2 MPZL3 MRC1 MRPL22 MRS2 MS4A10 MS4A18 MS4A4A MS4A6A MS4A7 MSH2 MSMO1 MSN MT1A MT1B MT1E MT1F MT1G MT1H MT1HL1 MT1M MT1X MT2A MTARC2 MTHFD1 MTHFD2 MTM1 MTSS2 MTTP MUC13 MUC17 MUC20 MUC3A MUC3B MXRA5 MYADM MYB MYCT1 MYL4 MYL9 MYLIP MYO10 MYO1A MYO1D MYO3A MYO5B MYO5C MYO6 MYO7B MYO9A MYOCD MYOF MYOM1 MYORG NALF2 NANOG NAT2 NAV2 NBDY NCAM1 NCAPG NCAPG2 NCAPH NDC80 NDRG1 NECAB1 NECTIN3 NEDD4L NEFL NEIL3 NELL2 NEMP1 NEO1 NETO2 NEU1 NEXN NFE2L3 NFIA NFIB NFIC NFIX NFKBIA NFKBIZ NHERF2 NID1 NLRP7 NMU NMUR1 NNAT NNMT NODAL NOG NOX1 NOX4 NPC1 NPC1L1 NPEPPS NPNT NPPB NPTN NQO1 NR1H4 NR1I2 NR1I3 NR4A2 NR4A3 NR5A2 NR6A1 NRARP NRAS NRG1 NRK NRP2 NSUN7 NT5E NTAN1 NTN1 NTN4 NTS NUAK1 NUDT4 NUDT4B NUF2 NUGGC OAT OCLN ODC1 OIT3 OLR1 ONECUT1 OPHN1 OR52A1 OR56B1 OR5P2 OR5P3 ORM1 ORM2 OSBPL3 OSBPL6 OSMR OTC OTULINL OTX2 OVCH2 P2RX4 P3H2 P4HA1 PABIR3 PAG1 PAH PAIP2B PAK1 PALLD PALMD PAM PAN2 PAPSS1 PAPSS2 PAQR5 PAQR7 PARD3 PARM1 PARP14 PBLD PCCA PCDH10 PCDH18 PCDH7 PCDHB5 PCDHGB2 PCK1 PCLAF PCNA PCSK5 PCSK6 PDCD4 PDE10A PDE3A PDE3B PDE5A PDE6A PDE9A PDGFD PDGFRA PDK3 PDK4 PDLIM3 PDP1 PDPN PDZK1 PDZRN3 PDZRN4 PEBP1 PECR PEG10 PELI1 PELI2 PEPD PEX3 PFKFB1 PGM2L1 PGM3 PHC1 PHKA2 PHLDB2 PHLPP1 PHLPP2 PHYHIPL PIEZO2 PIK3AP1 PIK3C2G PIK3R1 PIP4K2A PIP5K1B PIPOX PITPNC1 PKIB PKM PLA1A PLA2G12A PLA2G12B PLA2G1B PLA2G2A PLA2G7 PLA2R1 PLAAT3 PLAAT5 PLAC8 PLB1 PLCE1 PLCH1 PLD1 PLG PLGLB1 PLGLB2 PLIN2 PLK1 PLK4 PLOD2 PLP2 PLPP3 PLPP4 PLRG1 PLS1 PLSCR1 PLSCR4 PLTP PLXDC2 PLXNA2 PMAIP1 PMEL PMP22 PNP PNPO PNPT1 PODXL POF1B POGLUT3 POLD3 POLR3G PON1 PON2 PON3 PORCN POU5F1 POU5F1B PPARGC1A PPEF1 PPFIBP1 PPM1D PPM1H PPP1CC PPP1R3C PPP2R3A PPP4R4 PRAG1 PRC1 PRDM1 PRDM14 PREX2 PRG4 PRIM1 PRKAA2 PRKAR2B PRKCA PRKCQ PRKD3 PRKG1 PRKG2 PROC PROM1 PROS1 PROX1 PROZ PRPS1 PRPS2 PRR11 PRR13 PRR15L PRRG4 PRSS23 PRSS8 PRTG PSAT1 PSEN1 PSIP1 PSTPIP2 PTAR1 PTBP2 PTBP3 PTGR1 PTN PTP4A1 PTPN13 PTPRB PTPRC PTPRM PTPRZ1 PUS10 PUS7L PWWP3B PXDN PXMP2 PYGL QDPR QSOX1 RAB11FIP1 RAB25 RAB27B RAB29 RAB31 RAB38 RAB3B RAB3D RACGAP1 RAD51AP1 RANBP17 RAP1A RAP2A RAPGEF5 RARB RARRES1 RARRES2 RARS2 RASD1 RASEF RASGEF1B RASGRP1 RASSF6 RASSF8 RAVER2 RBBP4 RBKS RBM46 RBP2 RBP4 RBP5 RBPMS2 RCC2 RDH16 REEP1 REEP6 RELN REP15 REPS2 RFC3 RFLNB RFWD3 RFX6 RFX7 RFXAP RGL1 RGN RGS1 RGS5 RHOBTB3 RHOF RHOU RHPN2 RIDA RILPL2 RIN2 RIT1 RMND1 RND1 RND3 RNF125 RNF128 RNF152 RNF19A RNF8 ROBO2 ROR2 RPS6KA3 RPS6KA6 RRAS RRM2 RTN4IP1 RUMY1 RUMY2 RUMY3 RUMY4 S100A10 S100A12 S100A14 S100A9 S100G S1PR3 SAA1 SAA2 SAA4 SACK1B SALL2 SALL4 SAMD5 SAMHD1 SAMSN1 SAR1B SAT1 SAT2 SAXO6 SCAPER SCD SCG3 SCGN SCML1 SCN7A SCN9A SCP2 SCRN1 SDC2 SDS SEC24A SEL1L3 SELENOP SEMA3A SEMA3C SEMA3E SEMA4G SEMA6A SEMA6D SEPHS1 SERAC1 SERHL2 SERINC3 SERPINA1 SERPINA10 SERPINA11 SERPINA3 SERPINA5 SERPINA6 SERPINA7 SERPINB6 SERPINB9 SERPINC1 SERPIND1 SERPINE2 SERPINF1 SERPINF2 SERPING1 SERTM2 SESN3 SETD7 SEZ6L2 SFRP1 SFRP2 SFXN3 SGCB SGMS2 SGO1 SGPP1 SH3BGR SH3YL1 SHISA2 SHISAL2B SI SIAE SIDT2 SINHCAF SIPA1L2 SIPA1L3 SIRT1 SKA1 SKA3 SKIL SKP2 SLC10A1 SLC10A2 SLC10A5 SLC13A5 SLC15A1 SLC16A10 SLC16A2 SLC16A4 SLC16A6 SLC17A1 SLC17A2 SLC17A4 SLC17A5 SLC18A1 SLC18B1 SLC19A3 SLC1A1 SLC1A2 SLC1A3 SLC22A1 SLC22A10 SLC22A25 SLC22A3 SLC22A5 SLC22A6 SLC22A7 SLC23A2 SLC25A15 SLC25A20 SLC25A24 SLC25A36 SLC26A2 SLC26A3 SLC27A2 SLC27A5 SLC2A1 SLC2A10 SLC2A12 SLC2A14 SLC2A2 SLC2A3 SLC30A1 SLC30A4 SLC31A1 SLC35A3 SLC35D1 SLC36A1 SLC38A1 SLC38A3 SLC38A4 SLC39A10 SLC39A5 SLC39A8 SLC3A1 SLC40A1 SLC41A2 SLC43A1 SLC43A3 SLC44A2 SLC44A3 SLC46A1 SLC46A3 SLC47A1 SLC49A4 SLC4A4 SLC4A7 SLC51B SLC5A1 SLC5A12 SLC5A9 SLC6A1 SLC6A6 SLC6A8 SLC7A1 SLC7A11 SLC7A2 SLC7A3 SLC7A5 SLC7A6 SLC7A7 SLC7A8 SLC7A9 SLC9A9 SLC9B2 SLCO1B1 SLCO1B3 SLCO2A1 SLCO2B1 SLCO4C1 SLF1 SLFN13 SLFN5 SLIT3 SLITRK3 SLN SLPI SMAD6 SMC3 SMC4 SMLR1 SMOC1 SMPD1 SMPDL3A SMPDL3B SMYD2 SNTB1 SOAT1 SOAT2 SOD2 SORBS1 SORBS2 SORCS1 SORD SORL1 SOS1 SOX17 SOX2 SOX4 SPARC SPATS2 SPATS2L SPHKAP SPIC SPINK1 SPINT1 SPINT2 SPOCK1 SPP1 SPP2 SPRED1 SPRED2 SPRY2 SPRY4 SPRYD4 SPTLC3 SQLE SQOR SRGAP1 SRGAP2 SRGN SRI SRPX ST6GALNAC1 ST6GALNAC2 ST6GALNAC3 ST8SIA4 STAB2 STC1 STEAP2 STEAP3 STEAP4 STIL STK26 STK39 STMN2 STOM STRADB STRBP STX2 STX3 STX7 SUCNR1 SUCO SULF2 SULT1B1 SULT1C2 SULT1E1 SULT2A1 SUSD1 SUSD2 SYNE2 SYNE3 SYT1 SYT11 SYT14 SYTL2 SYTL5 TAF4B TAFA4 TAGLN TAGLN2 TAT TBC1D4 TBC1D8B TBC1D9 TBL1XR1 TBX20 TBX3 TC2N TCAF1 TCAIM TCEAL8 TCF7L2 TCIM TCP11L2 TCTN2 TDO2 TDP2 TDRD7 TEAD2 TEK TENM1 TENM2 TERF1 TES TESK2 TET1 TEX15 TF TFCP2L1 TFF1 TFPI TFPI2 TFR2 TFRC TGFB1 TGFB2 TGFBR3 TGM2 THOC2 THRB THRSP THYN1 TIAM2 TICRR TIFA TIGD2 TIMP2 TIPIN TJP2 TLR3 TM4SF1 TM4SF20 TM4SF4 TM4SF5 TMC7 TMED6 TMEFF1 TMEM144 TMEM150C TMEM185A TMEM200A TMEM207 TMEM236 TMEM255A TMEM37 TMEM41A TMEM45B TMEM62 TMEM65 TMEM87A TMEM87B TMEM88 TMIGD1 TMOD1 TMPRSS11E TMPRSS2 TMSB10 TMSB15A TMT1A TMT1B TMTC1 TNC TNFRSF11B TNFRSF21 TNFSF10 TNNC1 TOP2A TOX TOX3 TP53INP1 TPK1 TPP2 TPX2 TRAF5 TRAK2 TRAM2 TRDN TRHDE TRIM2 TRIM24 TRIM25 TRIM31 TRIM38 TRIM55 TRIM6 TRPA1 TRPC4 TSHZ2 TSPAN1 TSPAN12 TSPAN13 TSPAN3 TSPAN7 TSPAN8 TSPYL5 TTC3 TTC39B TTC39C TTK TTN TTPA TTPAL TTR TUBB2A TUBB2B TUSC3 TXLNG TXNIP TYROBP UACA UBAP2 UBD UBE2Q2 UCHL1 UGCG UGT1A1 UGT2A3 UGT2B10 UGT2B11 UGT2B15 UGT2B17 UGT2B28 UGT2B4 UGT2B7 UGT3A2 UGT8 UNC50 UNC93A UPP2 URAD USH1C USP12 USP2 USP3 USP44 USP54 UST UTP20 VANGL1 VASH2 VAT1L VCAM1 VCAN VCL VIL1 VIM VLDLR VNN1 VPS35 VPS4B VSIG4 VSNL1 VTN VWDE WARS1 WDHD1 WDR35 WDR44 WDR76 WEE1 WLS WNT5A WSB1 XDH XKRX XPNPEP2 XPOT XPR1 XRCC2 XYLB YPEL2 YWHAZ ZBTB10 ZBTB8A ZCCHC2 ZDHHC13 ZDHHC2 ZEB1 ZFP36L2 ZFP42 ZG16 ZHX1 ZIC2 ZIC3 ZNF117 ZNF124 ZNF189 ZNF28 ZNF350 ZNF43 ZNF430 ZNF431 ZNF462 ZNF468 ZNF483 ZNF486 ZNF518B ZNF521 ZNF532 ZNF589 ZNF600 ZNF607 ZNF608 ZNF614 ZNF626 ZNF675 ZNF711 ZNF724 ZNF730 ZNF732 ZNF737 ZNF792 ZNF813 ZNF827 ZNF850 ZNF880 ZNF883 ZNF90 ZNF93 ZSWIM5 ZSWIM6 ZWILCH
Column: ao9b03514_si_002.xlsx-S2-Table_S1_Lists_of_differentially_expressed_genes_FC_3_between_the_different_time_points_during_the_hepatic_differentiation_and_the_controls
Caption: ao9b03514_si_002.xlsx

Genes (173): A1CF ABCA6 ACE2 ACSL5 ACSM2A ACSM2B ADGRG7 ADH1A ADH1B ADH1C ADH4 AFP AGT AHSG AKR1C4 AKR1D1 ALB ANGPT2 ANKRD1 ANPEP ANXA13 AOX1 APCS APELA APOA2 APOA4 APOB APOC3 APOF AQP9 AREG ARG1 BAAT C4A C4BPA C8A C9 CDH17 CDH6 CEACAM6 CER1 CES1 CFH CFHR1 CFHR2 CFHR3 CFHR4 CFHR5 COLEC12 CP CPB2 CREB3L3 CRIPTO CRP CST1 CXCR4 CYP1A1 CYP24A1 CYP26A1 CYP2A6 CYP2B6 CYP2C8 CYP2C9 CYP2E1 CYP4F11 CYP4F2 CYP8B1 ELOVL2 EOMES EPCAM F11 F5 F9 FABP2 FGA FGB FGG FLRT3 FMO1 FRZB GATA6 GC GDA GDF3 GIPC2 GJA1 GLYAT GPC3 GPC4 GRPR GSTA1 GSTA2 GUCY2C HABP2 HAMP HAO1 HAS2 HAVCR1 HEPH HHLA2 HMGCS2 HPX HSD11B1 IL2RG ITIH3 KCNJ13 KLB KNG1 LAMC2 LCT LGR5 LIPC LIPH LOX LRIG3 LRP2 LRRC1 LRRC19 LRRC66 MAMDC2 MAOA MEP1A MIXL1 MRC1 MT1G MT1X MTTP MUC13 MYCT1 ORM1 ORM2 OTX2 PAH PARM1 PCDH10 PON1 PRG4 PTPRZ1 RAB3B RBP4 RHOBTB3 RNF125 RNF128 S100G SAA1 SAA2 SAA4 SAMHD1 SEMA3E SERPINA7 SERPIND1 SLC10A1 SLC16A4 SLC26A3 SLC38A4 SLC7A3 SLCO1B1 SLCO1B3 SLPI SMLR1 SPTLC3 SRGN ST8SIA4 STC1 SULT2A1 TAT TDRD7 TMIGD1 TTPA TTR UGT2B4 VTN WLS
Column: ao9b03514_si_002.xlsx-S3-Table_S2_Differentially_expressed_genes_with_FC_values_20_between_sequential_developmental_stages
Caption: ao9b03514_si_002.xlsx

Genes (89): ABCB11 ABCB4 ABCC9 ABCG2 ADH1A ADH1B ADH1C ADH4 ADH6 ALDH1A1 ALDH1B1 ALDH4A1 ALDH8A1 AOX1 CAT CES1 CHST9 CYP1A1 CYP1A2 CYP1B1 CYP24A1 CYP2A13 CYP2A6 CYP2A7 CYP2B6 CYP2C18 CYP2C8 CYP2C9 CYP2D6 CYP2D7 CYP2E1 CYP2J2 CYP2S1 CYP39A1 CYP3A43 CYP3A7 CYP4A11 CYP4F11 CYP4F2 CYP4F3 CYP8B1 DDO DPEP1 DPYD EPHX1 FMO1 FMO3 GPX2 GSTA1 GSTA2 GSTA3 GSTM3 HSD11B1 MAT1A NAT2 NNMT NR1I2 NR1I3 PDE3A PON1 PON3 SERPINA7 SLC10A2 SLC15A1 SLC22A1 SLC22A10 SLC22A3 SLC22A7 SLC6A6 SLC7A7 SLCO1B1 SLCO1B3 SLCO4C1 SULT1C2 SULT1E1 SULT2A1 UGT1A1 UGT1A10 UGT1A3 UGT1A4 UGT1A5 UGT1A6 UGT1A7 UGT1A8 UGT1A9 UGT2B4 UGT2B7 UGT8 XDH
Column: ao9b03514_si_002.xlsx-S4-Table_S3_ADME_Genes_differentially_expressed_between_hPSC-HESC_day_25_and_AL
Caption: ao9b03514_si_002.xlsx

Paper: PMC7081255 (part 1 of 2)
